Gene lists read by software from the paper's tables and supplementary files (Rummagene). Names were converted to human gene symbols, whatever the organism studied; row order is not kept.

Genes (10): WWOX, DCC, RNF6, TGFBR2, TP53, LZTS1, BHLHE40, DLEC1, APC, CDKN2A
Column: 1471-2105-11-S1-S20.nxml--Gene_Name
Caption: The rank position of the held-out disease gene is shown in Table **1**  Results of Esophageal CarcinomaTP53CDKN2ADEC1DCCDLEC1TGFBR2APCLZTS1WWOXRNF6AUC value (%)

Paper: PMC3009491
